Paper: PMC7382743
Gene lists read by software from the paper's tables and supplementary files (Rummagene). Names were converted to human gene symbols, whatever the organism studied; row order is not kept.

Column: JIR2020-3067273.nxml--Gene
Caption: (DC = 574; BC = 1999915.6) and the top 20 hub genes were presented (**Table 2**)  Top 20 hub genes with DC and BCAPPEGFRELAVL1CAND1ITGA4SIRT7FBXO6CCDC8GRB2TP53MOV10NXF1MYCHSP90AA1HUWE1LRRK2COPS5ARRB2PAN2CUL5
Genes (20): PAN2, ARRB2, EGFR, FBXO6, CAND1, MOV10, HSP90AA1, SIRT7, CCDC8, LRRK2, GRB2, ITGA4, NXF1, TP53, CUL5, HUWE1, ELAVL1, COPS5, MYC, APP
